Paper: PMC11992022
Source: Rummagene, which extracts columns of genes from supplementary tables. Genes are given as human symbols even where the study used another organism, and not in the table's order.

Column: 41467_2025_58497_MOESM1_ESM.pdf-5-Unnamed_1
Genes (12): MAOA, PDE4D, SLC6A3, PDE3A, NR3C1, SLC6A4, PTGS1, AR, SLC6A2, LCK, ACHE, PTGS2

Column: 41467_2025_58497_MOESM4_ESM.xlsx-Fig_3b-Target
Genes (29): OPRD1, GRIN1, HTR3A, NR3C1, HRH2, PDE3A, HRH1, HTR2A, MAOA, SCN5A, HTR1A, ACHE, CHRNA2, AR, AVPR1A, OPRM1, GABRA1, CHRM1, SLC6A3, PDE4D, CHRM3, PTGS1, PTGS2, OPRK1, SLC6A4, SLC6A2, EDNRA, KCNH2, KCNQ1
